Paper: PMC7917190
Source: Rummagene, which extracts columns of genes from supplementary tables. Genes are given as human symbols even where the study used another organism, and not in the table's order.

Column: fimmu-12-622599.nxml--Gene
Caption: 302 promoters and 108 genes were found to be hypomethylated and 143 promoters hypermethylated. **Table 3**  General overview of differentially methylated (hypomethylated and hypermethylated) promoters detected by both DMR detection methods (mCSEA and DMRcate) for the comparison between neonatal sepsis and control neonates, including mean beta-value difference, chromosome location, and a brief descriptionS100A8CSTAATP8B4TREM1CD300LBELANECMYA5LRG1IL10MIR145PRTN3CD3GCD3DLTATXKUBASH3ASIT1
Genes (16): ATP8B4, CD300LB, CD3D, CD3G, CMYA5, CSTA, ELANE, IL10, LRG1, LTA, PRTN3, S100A8, SIT1, TREM1, TXK, UBASH3A
